Paper: PMC11720022
Gene lists read by software from the paper's tables and supplementary files (Rummagene). Names were converted to human gene symbols, whatever the organism studied; row order is not kept.

Column: cancers-17-00148.nxml-Table_1-HUGO; cancers-17-00148.nxml-Table_2-Gene
Genes (17): BTLA, ERBB3, CLDN11, ITGB3, IL2RG, PDGFA, SPN, FGF5, EGFR, SELL, NUCLEOLIN, CD99, ACVR2B, NAMPT, LRP6, FGFR2, BMPR1B
